Paper: PMC11422391
Source: Rummagene, which extracts columns of genes from supplementary tables. Genes are given as human symbols even where the study used another organism, and not in the table's order.

Column: fnins-18-1430465.nxml-TABLE_2-Gene_Symbol
Genes (8): ABCA7, APOE, BIN1, CR1, MS4A6A, PICALM, SORL1, TREM2
